Paper: PMC6330298 (part 2 of 3)
Gene lists read by software from the paper's tables and supplementary files (Rummagene). Names were converted to human gene symbols, whatever the organism studied; row order is not kept.

Column: Table_2.XLS-edgeR-Geneid
Caption: IL17F and is considered a signature transcription factor of these cells (Crome et al., **2**)  Click here for additional data file
Genes (1668): AACS, ABCC3, ABCC4, ABTB1, ABTB2, ACCS, ACE, ACKR3, ACO2, ACP5, ACRV1, ACSL6, ACTN4, ACVRL1, ADAM19, ADAM28, ADAMDEC1, ADAMTS13, ADAMTS14, ADAMTS7, ADAMTSL4, ADAP2, ADCY1, ADCY4, ADGRB1, ADGRE1, ADGRE5, ADGRL1, ADI1, ADTRP, AEBP1, AEN, AFAP1L2, AFF3, AGBL2, AGMAT, AHCY, AHI1, AHNAK, AHR, AIFM2, AIFM3, AIMP2, AK5, AKAP7, ALCAM, ALDH1A1, ALDH2, ALG1L2, ALOX15B, ALS2CL, ALYREF, AMD1, AMN, AMZ1, ANGPTL2, ANK2, ANKAR, ANKRD1, ANKRD22, ANKRD24, ANKRD31, ANKRD33B, ANKRD55, ANKRD6, ANLN, ANP32E, ANTXR1, ANXA2R, ANXA5, APBA2, APOBEC3A, APOBEC3B, APOBR, APOC1, APOD, APOE, ARAP3, AREG, ARHGAP11A, ARHGAP18, ARHGAP20, ARHGAP22, ARHGAP4, ARHGDIA, ARHGEF10L, ARHGEF11, ARHGEF17, ARHGEF25, ARHGEF6, ARL6IP1, ARL8B, ARMC2, ARMH1, ARPIN, ARPP19, ARRB1, ARSB, ARSG, ASB13, ASCL1, ASF1B, ASGR2, ASPM, ASS1, ATAD2, ATF3, ATF7IP2, ATP13A3, ATP1A1, ATP1B3, ATP2A1, ATP2A2, ATP5F1B, ATP5MC3, ATP5PF, ATP6V0C, ATP6V1E2, ATP7A, ATP8A1, ATP8A2, ATP8B3, ATP8B4, AURKA, AURKB, B9D2, BACC1, BARX2, BATF3, BAX, BBC3, BCAR3, BCAT1, BCL11A, BCL2L1, BCL2L2-PABPN1, BEND5, BEX3, BHLHE22, BHLHE40, BHLHE41, BIN2, BIRC5, BMAL2, BRCA1, BRCA2, BRIP1, BSG, BST1, BTK, BTLA, BUB1, BUB1B, BYSL, C10orf105, C12orf57, C17orf107, C17orf67, C1GALT1C1, C1QA, C1QB, C1QC, C1QTNF6, C1RL, C2, C2CD4B, C2orf72, C4orf46, C5AR1, C9orf40, CA6, CAB39L, CACNA1F, CACNA1H, CACNA1I, CADM3, CALCOCO1, CALD1, CALHM6, CAMKV, CAPN12, CAPN5, CAPRIN1, CAPS, CARF, CARMIL1, CARNS1, CASTOR1, CATSPERE, CAV1, CAVIN3, CCDC124, CCDC150, CCDC159, CCDC184, CCDC40, CCDC47, CCDC69, CCDC92B, CCDC9B, CCL17, CCL19, CCL3, CCL7, CCL8, CCNA2, CCNB1, CCNB2, CCND2, CCNE2, CCNF, CCR1, CCR2, CCR3, CCR4, CCR6, CD101, CD109, CD14, CD151, CD200, CD209, CD248, CD300C, CD300E, CD300LF, CD320, CD40LG, CD55, CD59, CD68, CD7, CD70, CD80, CD83, CDA, CDC14A, CDC20, CDC25A, CDC25B, CDC25C, CDC42EP1, CDC45, CDC50A, CDC6, CDCA2, CDCA3, CDCA5, CDCA8, CDH23, CDH24, CDHR1, CDK1, CDK2AP1, CDK2AP2, CDK4, CDK5RAP3, CDK6, CDKN1A, CDKN2B, CDKN3, CDNF, CDT1, CEACAM4, CEBPA, CEND1, CENPA, CENPE, CENPF, CENPH, CENPM, CENPN, CENPU, CENPW, CEP152, CFAP119, CFAP20, CFAP91, CFP, CHAC2, CHCHD2, CHD9NB, CHDH, CHEK1, CHI3L1, CHIT1, CHMP5, CHN1, CHRNA6, CHST2, CIITA, CIMAP3, CISD2, CISH, CIT, CKAP2L, CKAP4, CKLF, CKS1B, CKS2, CLC, CLCN4, CLDN12, CLDN7, CLEC10A, CLEC17A, CLEC4A, CLEC4D, CLEC4E, CLEC5A, CLEC6A, CLEC7A, CLMB, CLPB, CLSPN, CMKLR1, CMTM6, CMTM8, CNBD2, CNIH2, CNN2, CNTF, COA7, COCH, COG4, COL15A1, COL18A1, COL5A3, COL6A2, COL8A2, COPB1, COPRS, COPS9, COX17, COX6A1, COX7B, COX8A, COXFA4, CPA3, CPM, CPNE2, CPQ, CPXM1, CR2, CRADD, CREM, CRIP1, CRIP2, CRISPLD1, CRY1, CSF1, CSF1R, CSF2, CSF2RB, CSF3, CSF3R, CSPG5, CST5, CSTA, CTNNAL1, CTNNB1, CTPS1, CXCL10, CXCL12, CXCR4, CYBB, CYBC1, CYCS, CYGB, CYP1A1, CYP1B1, CYP27A1, CYP27B1, CYP7B1, CYSTM1, CYTH2, CYTH4, CYTL1, D2HGDH, DAB2, DAD1, DAGLA, DAPK2, DAZL, DBN1, DBNDD2, DCANP1, DCHS1, DCSTAMP, DCT, DCTN6, DDIAS, DDIT4, DDR2, DDX21, DEF6, DENND4A, DEPDC1, DERL3, DHFR, DHRS3, DHRS7B, DIAPH3, DIP2A, DIPK1C, DIRAS3, DLGAP5, DMC1, DMD, DMRTA1, DMRTC1, DMRTC1B, DNA2, DNAAF19, DNAI2, DNAJB9, DNAJC1, DNAJC12, DNER, DNHD1, DOHH, DOK3, DONSON, DPEP2, DPH3, DPM3, DPP3, DPY19L1, DRC11, DRD2, DSCC1, DSEL, DTL, DTYMK, DUSP10, DUSP4, DYNC2I2, DYRK2, DYRK3, E2F1, E2F2, E2F3, E2F7, E2F8, EBI3, EBP, ECE2, ECEL1, ECHDC2, ECT2, EDA2R, EDAR, EDEM1, EEF1A2, EFEMP2, EFNB2, EIF1, EIF1B, EIF4A3, EIF4EBP1, EIF5A, EIF5A2, ELAC1, ELOVL4, EMC7, EME1, EMILIN1, EML1, EMP3, ENG, ENGASE, ENO1, ENO2, ENPP1, ENSA, ENTPD2, ENTPD7, EPAS1, EPB41L1, EPG5, EPHA1, EPHB4, EPS8, ERBB3, ERH, ERP27, ERV3-1, ERVH48-1, ESCO2, ESPL1, ESPN, ETNK2, ETS2, ETV2, EVI5, EXO1, EXTL2, EZH2, EZR, F13A1, F2RL1, FADS2, FAH, FAM111B, FAM117A, FAM124A, FAM153A, FAM184A, FAM20A, FAM20C, FANCI, FAS, FASN, FBLN5, FBP1, FBXL17, FBXL22, FBXO39, FBXO41, FBXO44, FCGBP, FCGR1A, FCGR2A, FCGR2B, FCGR3A, FCGRT, FCMR, FCN1, FCRL3, FDX2, FDXR, FEN1, FERMT2, FEZ1, FFAR3, FGD2, FGF18, FGF2, FGL2, FGR, FHL3, FLNA, FLT4, FLVCR2, FMC1-LUC7L2, FMNL3, FNBP1L, FNDC9, FNIP1, FOS, FOSL2, FOXA1, FOXM1, FOXRED2, FPGT-TNNI3K, FPR3, FRMD6, FUCA1, FUNDC2, FXYD6, FXYD7, FYB1, FZD2, FZD5, G0S2, G3BP2, GABARAP, GABBR1, GAD1, GADD45A, GADD45B, GAL3ST4, GALNT12, GALR2, GAP43, GAPDH, GAPT, GARNL3, GAS6, GASK1B, GATA2, GBE1, GCNA, GCNT2, GDPD5, GEM, GFM1, GFOD1, GGH, GIMAP1-GIMAP5, GIMAP5, GINS1, GINS2, GINS3, GIPC3, GLB1L2, GLS, GLT1D1, GMNN, GNAI1, GNG2, GNG4, GNG5, GNG7, GOLGA8M, GOLIM4, GOT2, GP5, GPA33, GPC1, GPC2, GPC3, GPC5, GPHN, GPNMB, GPR146, GPR155, GPR161, GPR162, GPR183, GPRIN3, GPT, GPT2, GPX4, GRAMD1B, GRB7, GRIN1, GRIN3B, GRM2, GSAP, GSDMA, GSN, GSPT1, GSTM2, GSTO1, GTF2IRD1, GTSE1, GTSF1L, GUCA1B, GZMB, H1-0, H1-10, H1-2, H1-4, H2AC13, H2AC14, H2AC25, H2AC8, H2AX, H2AZ1, H2AZ2, H2BC11, H2BC12, H2BC13, H2BC17, H2BC4, H2BC5, H2BC7, H2BC9, H3-3B, H3C10, H4C8, H4C9, HACD3, HACD4, HAP1, HBG2, HBS1L, HCK, HDAC2, HECW2, HEG1, HELLS, HEMGN, HEMK2, HES1, HES4, HES7, HEXD, HFE, HIGD1A, HINT2, HIPK1, HJURP, HK3, HLA-DMB, HLA-DOA, HLA-DPB1, HLF, HMCN1, HMGB2, HMGB3, HMGCS1, HMGN3, HMGN5, HMMR, HMOX1, HMSD, HNRNPAB, HNRNPUL1, HOXA7, HOXB3, HOXB7, HROB, HS3ST1, HSD3B7, HSF2BP, HSPA13, HSPA2, HSPA4, HSPA5, HSPA9, HSPD1, HSPE1, HTRA4, HUWE1, HVCN1, HYDIN, HYI, HYLS1, ICA1L, ICAM1, ID3, IDO1, IDUA, IER5, IFNG, IFT56, IFT81, IGF1, IGF2, IGFBP5, IGLON5, IGSF3, IGSF6, IKBIP, IL10, IL10RA, IL12RB2, IL13, IL16, IL17A, IL17F, IL18, IL2, IL21, IL22, IL23R, IL2RA, IL3, IL5RA, IL9, ILF2, IMPG2, INA, INCA1, INCENP, INO80C, IPO5, IQGAP3, IRAK3, IRX3, ITGA1, ITGA6, ITGAV, ITGAX, ITGB2, ITM2C, ITPR1, ITSN1, IVNS1ABP, JAG1, JPH2, JUN, JUND, KANK3, KCNA2, KCNAB3, KCNE3, KCNH1, KCNJ15, KCNK15, KCNMB4, KCNQ1, KCTD12, KCTD3, KDF1, KDM6B, KDM7A, KDSR, KIF11, KIF14, KIF15, KIF18A, KIF18B, KIF1A, KIF20A, KIF20B, KIF23, KIF24, KIF27, KIF2C, KIF4A, KIFC1, KLF2, KLF6, KLF9, KLHL3, KLHL34, KLRD1, KNL1, KPNA2, KRCC1, KRT7, KRT79, KSR1, L3MBTL1, LAGE3, LAMA3, LAMB2, LAMTOR5, LARP4, LASP1NB, LDHA, LDHD, LDLRAP1, LGALS1, LGALS14, LGALS2, LGALS9, LGALS9B, LHFPL2, LHFPL6, LIF, LILRA1, LILRA5, LILRB2, LILRB4, LIME1, LIMS2, LIN52, LIN9, LINGO3, LMBR1, LMNA, LMNB2, LMO2, LMO7, LONP1, LPAR6, LPCAT2, LRP1, LRP11, LRP3, LRRC2, LRRC25, LRRC4, LRRC45, LRRC59, LRRK2, LRRN1, LRRN2, LSM4, LSM6, LSMEM1, LTAP1, LTB4R2, LTF, LTK, LYST, LYZ, LZTS3, MAD2L1, MAFG, MAGOH, MAL, MAN2B2, MANF, MAP1A, MAP2K6, MAP4K1, MAPK11, MAPK1IP1L, MAST2, MAST4, MASTL, MATK, MB21D2, MBP, MC1R, MCM10, MCM2, MCM4, MCM6, MCM7, MDK, MDM2, ME1, MED10, MEF2D, MEGF6, MELK, MERTK, METAP1D, METRNL, MGA, MICALL2, MIEN1, MILR1, MITF, MKI67, MKX, MMP2, MMP25, MMP28, MMP7, MMP9, MMRN2, MNDA, MNMIP1, MOK, MORN2, MPDU1, MPEG1, MPO, MRC1, MRC2, MROH6, MRPL12, MRPL51, MRPS6, MS4A14, MS4A4A, MS4A7, MSL3, MSR1, MT1E, MT1F, MT1G, MT2A, MTCL1, MTCL2, MTHFD1, MTHFD2, MTSS1, MTSS2, MUCL1, MXD4, MXRA8, MYADM, MYBL2, MYC, MYCL, MYL5, MYL6, MYLK2, MYLK4, MYO10, MYO15B, MYO1D, MYO1G, MYO7B, MYOF, MYOM1, MZT1, NABP1, NAXE, NBDY, NCAPG, NCAPG2, NCF2, NCR3LG1, NCS1, NDC80, NDFIP1, NDFIP2, NDP, NDRG2, NDUFA1, NDUFA13, NDUFAF8, NDUFC2-KCTD14, NECTIN3, NEIL2, NEIL3, NEK11, NEK2, NEMP1, NEU1, NFAM1, NFE2L1, NFKB1, NFKB2, NFKBIB, NHLRC3, NKD2, NKX3-1, NLRC3, NLRP1, NME1, NME1-NME2, NMRK1, NMT2, NOD1, NOG, NOM1, NOP56, NOS3, NOXA1, NPAS2, NPR2, NPTX1, NR1I2, NR4A2, NR4A3, NR6A1, NRIP3, NRXN2, NSUN6, NT5E, NTRK2, NTSR1, NUDT15, NUDT16, NUF2, NUSAP1, NUTF2, NWD2, OCM, ODAD4, ODC1, OLFM2, OLFML2B, OLR1, OPN3, OPRL1, OR52N4, OR56B1, ORC1, ORC6, ORMDL2, OSCAR, OTUD7A, P2RY13, P2RY2, P2RY6, PABPC1L, PAICS, PAQR6, PARVG, PASK, PATL2, PAX2, PBK, PBRM1, PCBP4, PCLAF, PCNA, PCP2, PCSK7, PCYOX1L, PDE4DIP, PDE6G, PDE7A, PDE9A, PDGFA, PDGFB, PDK1, PDLIM1, PDPN, PECAM1, PELP1, PFN1, PGAM1, PGK1, PGRMC1, PHF5A, PHGDH, PHGR1, PHLDA2, PHLDA3, PHPT1, PIGU, PIK3AP1, PIK3IP1, PIM3, PIMREG, PJVK, PKIB, PKM, PKMYT1, PLA2G7, PLAAT4, PLAAT5, PLAGL2, PLBD1, PLCH2, PLEK2, PLEKHG1, PLEKHG4, PLEKHO1, PLIN4, PLK1, PLK4, PLP2, PLPP1, PLPPR2, PLS1, PLXDC1, PLXDC2, PLXNC1, PLXND1, PMAIP1, PMP22, PNOC, PNP, POC1A, POLD4, POLE2, POLQ, POLR2E, POLR2K, POLR2L, POMP, POMT2, PPFIBP1, PPIA, PPIL1, PPM1N, PPP1CB, PPP1R15A, PPP1R15B, PPP1R3F, PPP2CA, PRAG1, PRAM1, PRC1, PRDX1, PRDX4, PRDX5, PRG4, PRICKLE1, PRLR, PRMT1, PRMT2, PRPF19, PRR11, PRR36, PRRX2, PRSS56, PRTFDC1, PRXL2C, PSENEN, PSMB11, PSMB2, PSMC3, PSMC3IP, PSMD8, PSMD9, PSTPIP2, PTAFR, PTGER4, PTGFRN, PTGS1, PTGS2, PTHLH, PTK7, PTP4A1, PTPN6, PTPRF, PTPRN2, PTS, PWWP3A, PYGL, QPCTL, RAB10, RAB11FIP1, RAB15, RAB1B, RAB23, RAB31, RAB37, RAB3D, RAB43, RACGAP1, RAD51, RAD51AP1, RAD54L, RALA, RAMP1, RANGAP1, RAPGEF4, RAPGEF6, RAPH1, RASA3, RASAL2, RASGRF2, RASGRP2, RASGRP4, RASSF4, RBBP8, RBL1, RBM20, RBPJ, RBX1, RCC1, RCN3, RCSD1, RDH10, REEP1, REXO5, RGCC, RGS10, RGS16, RGS2, RGS6, RHBDL1, RHBDL3, RHEBL1, RIBC2, RIMBP3, RIN2, RIN3, RNASEK, RNF144B, RNF145, RNF157, RNF166, RNF175, RNF212, ROBO3, ROM1, ROMO1, RORB, RPL10A, RPL12, RPL3, RPL30, RPN1, RPRD1B, RPS15A, RPS27L, RPS6KA2, RRAD, RRAS2, RRM1, RRM2, RTL10, RTN1, RUFY4, RUMY1, RUMY2, RUMY3, RUMY4, RUNDC3A, S100A11, S100A8, S100Z, SAC3D1, SACK1D, SAPCD2, SATB1, SBK1, SCAMP3, SCAMP4, SCAMP5, SCARA5, SCARB1, SCML2, SCML4, SCNN1D, SDC3, SDC4, SDK2, SEC14L1, SEC61B, SEC61G, SELENOH, SELENOI, SELENOK, SELENON, SELENOT, SEMA3C, SEMA6B, SEMA7A, SEPTIN11, SERPINB9, SERPING1, SF3B4, SFRP5, SGCB, SGK2, SGO1, SH2D2A, SH3PXD2B, SH3RF3, SH3YL1, SHCBP1, SHMT2, SIAH3, SIGIRR, SIGLEC1, SIGLEC10, SIGLEC5, SIGLEC7, SIPA1, SIRPB1, SIRPB2, SIRPG, SKA1, SKA2, SKA3, SLAMF8, SLC11A1, SLC12A2, SLC12A9, SLC16A1, SLC16A6, SLC17A9, SLC19A2, SLC1A3, SLC1A5, SLC20A1, SLC22A31, SLC25A13, SLC25A28, SLC25A34, SLC25A45, SLC25A5, SLC26A7, SLC27A1, SLC29A1, SLC2A13, SLC2A4RG, SLC35A2, SLC35D1, SLC35E4, SLC38A1, SLC38A2, SLC39A1, SLC39A14, SLC3A2, SLC43A1, SLC43A3, SLC49A3, SLC7A1, SLC7A11, SLC7A5, SLC8A1, SLC8A3, SLC8B1, SLC9A9, SLCO2B1, SLFN12L, SMARCA1, SMARCA2, SMARCD3, SMC1A, SMC2, SMC4, SMG5, SMG9, SMIM10L2A, SMIM30, SMIM5, SMTN, SNAPC1, SNRPB, SNRPD1, SNRPG, SNX12, SOCS2, SORBS3, SORT1, SOX12, SOX4, SPA17, SPAG1, SPAG5, SPAG7, SPATA18, SPATA31H1, SPC24, SPI1, SPIN3, SPMIP4, SPON1, SPTBN2, SQLE, SQSTM1, SRC, SRGAP2B, SRGAP3, SRPK3, SRPRA, SSH3, ST6GAL1, ST6GALNAC3, ST7, ST8SIA1, STAB1, STAC3, STAG3, STARD5, STAT3, STAT4, STEAP1, STEAP3, STIL, STIP1, STMN1, STMN3, STRC, STT3A, SUCNR1, SULF2, SULT1A1, SULT1B1, SUOX, SURF4, SUSD3, SUSD4, SV2C, SYK, SYNE4, SYT17, SYTL1, SYTL3, TAC1, TAF1A, TAF6L, TAGLN2, TBC1D10C, TBC1D26, TBC1D31, TBC1D8, TBXA2R, TC2N, TCN2, TDRD6, TEDC1, TEDC2, TENM1, TERF2IP, TERT, TESC, TEX30, TEX48, TFEC, TFPI2, TFRC, TGFB1, TGFBR2, TGM5, THBD, THBS1, THEM4, THG1L, THRA, TIAM2, TICRR, TIFAB, TIGAR, TIMELESS, TIMM10, TIMM17A, TIMP1, TIMP2, TK1, TKTL1, TLCD1, TLR1, TLR8, TM9SF1, TMA7, TMBIM6, TMED1, TMEM108, TMEM150B, TMEM176A, TMEM176B, TMEM178B, TMEM184A, TMEM200A, TMEM201, TMEM204, TMEM208, TMEM225B, TMEM237, TMEM242, TMEM272, TMEM50A, TMEM67, TMEM8B, TMEM97, TMIE, TMPRSS13, TMPRSS3, TMTC1, TNC, TNF, TNFAIP3, TNFRSF10B, TNFRSF12A, TNFRSF13B, TNFRSF18, TNFRSF25, TNFRSF4, TNFRSF8, TNFRSF9, TNFSF15, TNFSF4, TNFSF9, TNK1, TNNT1, TNP1, TNS1, TNS3, TOB1, TOP2A, TOR3A, TOX2, TP53AIP1, TP73, TPP1, TPPP, TPTEP2-CSNK1E, TPX2, TRAF1, TRAF4, TRAF5, TRAIP, TREM2, TRIAP1, TRIB2, TRIM17, TRIM28, TRIM6, TRIP10, TRIP13, TRMT112, TROAP, TRPV4, TSC22D3, TSPAN11, TSPAN32, TSPAN33, TSPOAP1, TTC39B, TTF2, TTI2, TTK, TTLL3, TUBA1A, TUBA1B, TUBA1C, TUBB, TUBB1, TUBB4B, TUBG1, TWIST1, TXK, TXLNB, TYMS, TYROBP, UBAP2L, UBASH3B, UBB, UBE2A, UBE2C, UBE2M, UBE2QL1, UBE2S, UBE2T, UBR3, UBXN10, UCK2, UHRF1, ULBP1, ULBP2, ULK2, UNC93B1, UQCRQ, USP12, USP31, UTP11, VAMP5, VANGL2, VCAM1, VCP, VDAC1, VDR, VIM, VLDLR, VMAC, VMO1, VNN2, VPS9D1, VSIG2, VSIG4, VSIR, VWA5A, WARS2, WBP11, WDR47, WDR54, WDR62, WDR76, WDR88, WEE1, WNT10B, WSB1, XCL1, XCL2, XIRP1, YBEY, YBX1, YBX3, YIPF6, YRDC, YWHAE, YWHAG, ZBED2, ZBTB10, ZBTB11, ZBTB14, ZBTB21, ZBTB32, ZBTB42, ZBTB46, ZCCHC18, ZDHHC11B, ZFP69, ZFP90, ZMAT1, ZMYND15, ZNF101, ZNF135, ZNF177, ZNF239, ZNF251, ZNF285, ZNF362, ZNF367, ZNF404, ZNF460, ZNF469, ZNF470, ZNF483, ZNF497, ZNF547, ZNF572, ZNF575, ZNF585B, ZNF641, ZNF662, ZNF665, ZNF695, ZNF704, ZNF717, ZNF83, ZNF846, ZNF853, ZNF883, ZNRF1, ZSCAN5A, ZWINT, ZYX

Column: Table_2.XLS-edgeR-Gene_name
Caption: IL17F and is considered a signature transcription factor of these cells (Crome et al., **2**)  Click here for additional data file
Genes (1688): AACS, ABCC3, ABCC4, ABTB1, ABTB2, ACCS, ACE, ACKR3, ACO2, ACP5, ACRV1, ACSL6, ACTN4, ACVRL1, ADAM19, ADAM28, ADAMDEC1, ADAMTS13, ADAMTS14, ADAMTS7, ADAMTSL4, ADAP2, ADCY1, ADCY4, ADGRB1, ADGRE1, ADGRE5, ADGRL1, ADI1, ADTRP, AEBP1, AEN, AFAP1L2, AFF3, AGBL2, AGMAT, AHCY, AHI1, AHNAK, AHR, AIF1, AIFM2, AIFM3, AIMP2, AK5, AK6, AKAP7, ALCAM, ALDH1A1, ALDH2, ALG1L2, ALOX15B, ALS2CL, ALYREF, AMD1, AMN, AMZ1, ANGPTL2, ANK2, ANKAR, ANKRD1, ANKRD22, ANKRD24, ANKRD31, ANKRD33B, ANKRD55, ANKRD6, ANLN, ANP32E, ANTXR1, ANXA2R, ANXA5, APBA2, APOBEC3A, APOBEC3B, APOBR, APOC1, APOD, APOE, ARAP3, AREG, ARHGAP11A, ARHGAP18, ARHGAP20, ARHGAP22, ARHGAP4, ARHGDIA, ARHGEF10L, ARHGEF11, ARHGEF17, ARHGEF25, ARHGEF6, ARL6IP1, ARL8B, ARMC2, ARMH1, ARPIN, ARPP19, ARRB1, ARSB, ARSG, ASB13, ASCL1, ASF1B, ASGR2, ASPM, ASS1, ATAD2, ATF3, ATF7IP2, ATP13A3, ATP1A1, ATP1B3, ATP2A1, ATP2A2, ATP5F1B, ATP5MC3, ATP5PF, ATP6V0C, ATP6V1E2, ATP7A, ATP8A1, ATP8A2, ATP8B3, ATP8B4, AURKA, AURKB, B9D2, BACC1, BARX2, BATF3, BAX, BBC3, BCAR3, BCAT1, BCL11A, BCL2L1, BCL2L2-PABPN1, BEND5, BEX3, BHLHE22, BHLHE40, BHLHE41, BIN2, BIRC5, BMAL2, BRCA1, BRCA2, BRIP1, BSG, BST1, BTK, BTLA, BUB1, BUB1B, BYSL, C10orf105, C12orf57, C17orf107, C17orf67, C1GALT1C1, C1QA, C1QB, C1QC, C1QTNF6, C1RL, C2, C2CD4B, C2orf72, C4orf46, C5AR1, C9orf40, CA6, CAB39L, CACNA1F, CACNA1H, CACNA1I, CADM3, CALCOCO1, CALD1, CALHM6, CAMKV, CAPN12, CAPN5, CAPRIN1, CAPS, CARF, CARMIL1, CARNS1, CASTOR1, CATSPERE, CAV1, CAVIN3, CCDC124, CCDC150, CCDC159, CCDC184, CCDC40, CCDC47, CCDC69, CCDC9B, CCL17, CCL19, CCL3, CCL4, CCL7, CCL8, CCNA2, CCNB1, CCNB2, CCND2, CCNE2, CCNF, CCR1, CCR2, CCR3, CCR4, CCR6, CD101, CD109, CD14, CD151, CD200, CD209, CD248, CD300C, CD300E, CD300LF, CD320, CD40LG, CD55, CD59, CD68, CD7, CD70, CD80, CD83, CDA, CDC14A, CDC20, CDC25A, CDC25B, CDC25C, CDC42EP1, CDC45, CDC50A, CDC6, CDCA2, CDCA3, CDCA5, CDCA8, CDH23, CDH24, CDHR1, CDK1, CDK2AP1, CDK2AP2, CDK4, CDK5RAP3, CDK6, CDKN1A, CDKN2B, CDKN3, CDNF, CDT1, CEACAM4, CEBPA, CEND1, CENPA, CENPE, CENPF, CENPH, CENPM, CENPN, CENPU, CENPW, CEP152, CFAP119, CFAP20, CFAP91, CFP, CHAC2, CHCHD2, CHDH, CHEK1, CHI3L1, CHIT1, CHMP5, CHN1, CHRNA6, CHST2, CIITA, CIMAP3, CISD2, CISH, CIT, CKAP2L, CKAP4, CKLF, CKS1B, CKS2, CLC, CLCN4, CLDN12, CLDN7, CLEC10A, CLEC17A, CLEC4A, CLEC4D, CLEC4E, CLEC5A, CLEC6A, CLEC7A, CLMB, CLPB, CLSPN, CMKLR1, CMTM6, CMTM8, CNBD2, CNIH2, CNN2, CNTF, COA7, COCH, COG4, COL15A1, COL18A1, COL5A3, COL6A2, COL8A2, COPB1, COPRS, COPS9, COX17, COX6A1, COX7B, COX8A, COXFA4, CPA3, CPM, CPNE2, CPQ, CPXM1, CR2, CRADD, CREM, CRIP1, CRIP2, CRISPLD1, CRY1, CSF1, CSF1R, CSF2, CSF2RB, CSF3, CSF3R, CSPG5, CST5, CSTA, CTNNAL1, CTNNB1, CTPS1, CXCL10, CXCL12, CXCR4, CYBB, CYBC1, CYCS, CYGB, CYP1A1, CYP1B1, CYP27A1, CYP27B1, CYP2D6, CYP7B1, CYSTM1, CYTH2, CYTH4, CYTL1, D2HGDH, DAB2, DAD1, DAGLA, DAPK2, DAZL, DBN1, DBNDD2, DCANP1, DCHS1, DCSTAMP, DCT, DCTN6, DDAH2, DDIAS, DDIT4, DDR2, DDX21, DEF6, DENND4A, DEPDC1, DERL3, DHFR, DHRS3, DHRS7B, DHX16, DIAPH3, DIP2A, DIPK1C, DIRAS3, DLGAP5, DMC1, DMD, DMRTA1, DMRTC1, DMRTC1B, DNA2, DNAAF19, DNAI2, DNAJB9, DNAJC1, DNAJC12, DNER, DNHD1, DOHH, DOK3, DONSON, DPEP2, DPH3, DPM3, DPP3, DPY19L1, DRC11, DRD2, DSCC1, DSEL, DTL, DTYMK, DUSP10, DUSP4, DYNC2I2, DYRK2, DYRK3, E2F1, E2F2, E2F3, E2F7, E2F8, EBI3, EBP, ECE2, ECEL1, ECHDC2, ECT2, EDA2R, EDAR, EDEM1, EEF1A2, EFEMP2, EFNB2, EIF1, EIF1B, EIF4A3, EIF4EBP1, EIF5A, EIF5A2, ELAC1, ELOVL4, EMC7, EME1, EMILIN1, EML1, EMP3, ENG, ENGASE, ENO1, ENO2, ENPP1, ENSA, ENTPD2, ENTPD7, EPAS1, EPB41L1, EPG5, EPHA1, EPHB4, EPS8, ERBB3, ERH, ERP27, ERV3-1, ERVH48-1, ESCO2, ESPL1, ESPN, ETNK2, ETS2, ETV2, EVI5, EXO1, EXTL2, EZH2, EZR, F13A1, F2RL1, FADS2, FAH, FAM111B, FAM117A, FAM124A, FAM153A, FAM184A, FAM20A, FAM20C, FANCI, FAS, FASN, FBLN5, FBP1, FBXL17, FBXL22, FBXO39, FBXO41, FBXO44, FCGBP, FCGR1A, FCGR2A, FCGR2B, FCGR2C, FCGR3A, FCGRT, FCMR, FCN1, FCRL3, FDX2, FDXR, FEN1, FERMT2, FEZ1, FFAR3, FGD2, FGF18, FGF2, FGL2, FGR, FHL3, FLNA, FLT4, FLVCR2, FMC1-LUC7L2, FMNL3, FNBP1L, FNDC9, FNIP1, FOS, FOSL2, FOXA1, FOXM1, FOXRED2, FPGT-TNNI3K, FPR3, FRMD6, FUCA1, FUNDC2, FXYD6, FXYD7, FYB1, FZD2, FZD5, G0S2, G3BP2, GABARAP, GABBR1, GAD1, GADD45A, GADD45B, GAL3ST4, GALNT12, GALR2, GAP43, GAPDH, GAPT, GARNL3, GAS6, GASK1B, GATA2, GBE1, GCNA, GCNT2, GDPD5, GEM, GFM1, GFOD1, GGH, GIMAP1-GIMAP5, GIMAP5, GINS1, GINS2, GINS3, GIPC3, GLB1L2, GLS, GLT1D1, GMNN, GNAI1, GNG2, GNG4, GNG5, GNG7, GOLGA8M, GOLIM4, GOT2, GP5, GPA33, GPC1, GPC2, GPC3, GPC5, GPHN, GPNMB, GPR146, GPR155, GPR161, GPR162, GPR183, GPRIN3, GPT, GPT2, GPX4, GRAMD1B, GRB7, GRIN1, GRIN3B, GRM2, GSAP, GSDMA, GSN, GSPT1, GSTM2, GSTO1, GTF2IRD1, GTSE1, GTSF1L, GUCA1B, GZMB, H1-0, H1-10, H1-2, H1-4, H2AC13, H2AC14, H2AC18, H2AC19, H2AC25, H2AC8, H2AX, H2AZ1, H2AZ2, H2BC11, H2BC12, H2BC13, H2BC17, H2BC5, H2BC9, H3-3B, H3C10, H3C4, H4C8, H4C9, HACD3, HACD4, HAP1, HBG2, HBS1L, HCK, HDAC2, HECW2, HEG1, HELLS, HEMGN, HEMK2, HES1, HES4, HES7, HEXD, HFE, HIGD1A, HINT2, HIPK1, HJURP, HK3, HLA-DMA, HLA-DMB, HLA-DOA, HLA-DPB1, HLF, HMCN1, HMGB2, HMGB3, HMGCS1, HMGN3, HMGN5, HMMR, HMOX1, HMSD, HNRNPAB, HNRNPUL1, HOXA7, HOXB3, HOXB7, HROB, HS3ST1, HSD3B7, HSF2BP, HSPA13, HSPA2, HSPA4, HSPA5, HSPA9, HSPD1, HSPE1, HTRA4, HUWE1, HVCN1, HYDIN, HYI, HYLS1, ICA1L, ICAM1, ID3, IDO1, IDUA, IER5, IFNG, IFT56, IFT81, IGF1, IGF2, IGFBP5, IGLON5, IGSF3, IGSF6, IKBIP, IL10, IL10RA, IL12RB2, IL13, IL16, IL17A, IL17F, IL18, IL2, IL21, IL22, IL23R, IL2RA, IL3, IL5RA, IL9, ILF2, IMPG2, INA, INCA1, INCENP, INO80C, IPO5, IQGAP3, IRAK3, IRX3, ITGA1, ITGA6, ITGAV, ITGAX, ITGB2, ITM2C, ITPR1, ITSN1, IVNS1ABP, JAG1, JPH2, JUN, JUND, KANK3, KCNA2, KCNA3, KCNAB3, KCNE3, KCNH1, KCNJ15, KCNK15, KCNMB4, KCNQ1, KCTD12, KCTD3, KDF1, KDM6B, KDM7A, KDSR, KIF11, KIF14, KIF15, KIF18A, KIF18B, KIF1A, KIF20A, KIF20B, KIF23, KIF24, KIF27, KIF2C, KIF4A, KIFC1, KLF2, KLF6, KLF9, KLHL3, KLHL34, KLRD1, KNL1, KPNA2, KRCC1, KRT7, KRT79, KSR1, L3MBTL1, LAGE3, LAIR2, LAMA3, LAMB2, LAMTOR5, LARP4, LASP1NB, LDHA, LDHD, LDLRAP1, LGALS1, LGALS14, LGALS2, LGALS9, LGALS9B, LHFPL2, LHFPL6, LIF, LILRA1, LILRA5, LILRA6, LILRB1, LILRB2, LILRB4, LIME1, LIMS2, LIN52, LIN9, LINGO3, LMBR1, LMNA, LMNB2, LMNTD2, LMO2, LMO7, LONP1, LPAR6, LPCAT2, LRP1, LRP11, LRP3, LRRC2, LRRC25, LRRC4, LRRC45, LRRC59, LRRK2, LRRN1, LRRN2, LSM4, LSM6, LSMEM1, LST1, LTA, LTAP1, LTB4R2, LTF, LTK, LYST, LYZ, LZTS3, MAD2L1, MAFG, MAGOH, MAL, MAN2B2, MANF, MAP1A, MAP2K6, MAP4K1, MAPK11, MAPK1IP1L, MAST2, MAST4, MASTL, MATK, MB21D2, MBP, MC1R, MCM10, MCM2, MCM4, MCM6, MCM7, MDK, MDM2, ME1, MED10, MEF2D, MEGF6, MELK, MERTK, METAP1D, METRNL, MGA, MICALL2, MIEN1, MILR1, MITF, MKI67, MKX, MMP2, MMP25, MMP28, MMP7, MMP9, MMRN2, MNDA, MNMIP1, MOK, MORN2, MPDU1, MPEG1, MPO, MRC1, MRC2, MROH6, MRPL12, MRPL51, MRPS6, MS4A14, MS4A4A, MS4A7, MSL3, MSR1, MT-CO1, MT-ND3, MT1E, MT1F, MT1G, MT2A, MTCL1, MTCL2, MTHFD1, MTHFD2, MTSS1, MTSS2, MUCL1, MXD4, MXRA8, MYADM, MYBL2, MYC, MYCL, MYL5, MYL6, MYLK2, MYLK4, MYO10, MYO15B, MYO1D, MYO1G, MYO7B, MYOF, MYOM1, MZT1, NABP1, NAXE, NBDY, NCAPG, NCAPG2, NCF2, NCOR2, NCR3LG1, NCS1, NDC80, NDFIP1, NDFIP2, NDP, NDRG2, NDUFA1, NDUFA13, NDUFA6, NDUFAF8, NDUFC2-KCTD14, NECTIN3, NEIL2, NEIL3, NEK11, NEK2, NEMP1, NEU1, NFAM1, NFE2L1, NFKB1, NFKB2, NFKBIB, NHLRC3, NKD2, NKX3-1, NLRC3, NLRP1, NME1, NME1-NME2, NMRK1, NMT2, NOD1, NOG, NOM1, NOP56, NOS3, NOXA1, NPAS2, NPR2, NPTX1, NR1I2, NR4A2, NR4A3, NR6A1, NRIP3, NRXN2, NSUN6, NT5E, NTRK2, NTSR1, NUDT15, NUDT16, NUF2, NUSAP1, NUTF2, NWD2, OCM, ODAD4, ODC1, OLFM2, OLFML2B, OLR1, OPN3, OPRL1, OR52N4, OR56B1, ORC1, ORC6, ORMDL2, OSCAR, OTUD7A, P2RY13, P2RY2, P2RY6, PABPC1L, PAICS, PALM2AKAP2, PAQR6, PARVG, PASK, PATL2, PAX2, PBK, PBRM1, PCBP4, PCLAF, PCNA, PCP2, PCSK7, PCYOX1L, PDE4DIP, PDE6G, PDE7A, PDE9A, PDGFA, PDGFB, PDK1, PDLIM1, PDPN, PECAM1, PELP1, PFN1, PGAM1, PGK1, PGRMC1, PHF5A, PHGDH, PHGR1, PHLDA2, PHLDA3, PHPT1, PIGU, PIK3AP1, PIK3IP1, PIM3, PIMREG, PJVK, PKIB, PKM, PKMYT1, PLA2G7, PLAAT4, PLAAT5, PLAGL2, PLBD1, PLCH2, PLEK2, PLEKHG1, PLEKHG4, PLEKHO1, PLIN4, PLK1, PLK4, PLP2, PLPP1, PLPPR2, PLS1, PLXDC1, PLXDC2, PLXNC1, PLXND1, PMAIP1, PMP22, PNOC, PNP, POC1A, POLD4, POLE2, POLQ, POLR2E, POLR2K, POLR2L, POMP, POMT2, PPFIBP1, PPIA, PPIL1, PPM1N, PPP1CB, PPP1R15A, PPP1R15B, PPP1R3F, PPP2CA, PRAG1, PRAM1, PRC1, PRDX1, PRDX4, PRDX5, PRG4, PRICKLE1, PRLR, PRMT1, PRMT2, PRPF19, PRR11, PRR36, PRRX2, PRSS56, PRTFDC1, PRXL2C, PSENEN, PSMB11, PSMB2, PSMC3, PSMC3IP, PSMD8, PSMD9, PSTPIP2, PTAFR, PTGER4, PTGFRN, PTGS1, PTGS2, PTHLH, PTK7, PTP4A1, PTPN6, PTPRF, PTPRN2, PTS, PYGL, QPCTL, RAB10, RAB11FIP1, RAB15, RAB1B, RAB23, RAB31, RAB37, RAB3D, RAB43, RACGAP1, RAD51, RAD51AP1, RAD54L, RALA, RAMP1, RANGAP1, RAPGEF4, RAPGEF6, RAPH1, RASA3, RASAL2, RASGRF2, RASGRP2, RASGRP4, RASSF4, RBBP8, RBL1, RBM20, RBPJ, RBX1, RCC1, RCN3, RCSD1, RDH10, REEP1, RGCC, RGL2, RGS10, RGS16, RGS2, RGS6, RHBDL1, RHBDL3, RHEBL1, RIBC2, RIMBP3, RIN2, RIN3, RNASEK, RNF144B, RNF145, RNF157, RNF166, RNF175, RNF212, ROBO3, ROM1, ROMO1, RORB, RPL10A, RPL12, RPL3, RPL30, RPN1, RPRD1B, RPS15A, RPS27L, RPS6KA2, RRAD, RRAS2, RRM1, RRM2, RTL10, RTN1, RUFY4, RUMY1, RUMY2, RUMY3, RUMY4, RUNDC3A, S100A11, S100A8, S100Z, SAC3D1, SACK1D, SAPCD2, SATB1, SBK1, SCAMP3, SCAMP4, SCAMP5, SCARA5, SCARB1, SCML2, SCML4, SCNN1D, SDC3, SDC4, SDK2, SEC14L1, SEC61B, SEC61G, SELENOH, SELENOI, SELENOK, SELENON, SELENOT, SEMA3C, SEMA6B, SEMA7A, SEPTIN11, SERPINA1, SERPINB9, SERPING1, SF3B4, SFRP5, SGCB, SGK2, SGO1, SH2D2A, SH3PXD2B, SH3RF3, SH3YL1, SHCBP1, SHMT2, SIAH3, SIGIRR, SIGLEC1, SIGLEC10, SIGLEC7, SINHCAF, SIPA1, SIRPB1, SIRPB2, SIRPG, SKA1, SKA2, SKA3, SLAMF8, SLC11A1, SLC12A2, SLC12A9, SLC16A1, SLC16A6, SLC17A9, SLC19A2, SLC1A3, SLC1A5, SLC20A1, SLC22A31, SLC25A13, SLC25A28, SLC25A34, SLC25A45, SLC25A5, SLC26A7, SLC27A1, SLC29A1, SLC2A13, SLC2A4RG, SLC35A2, SLC35D1, SLC35E4, SLC38A1, SLC38A2, SLC39A1, SLC39A14, SLC3A2, SLC43A1, SLC43A3, SLC49A3, SLC7A1, SLC7A11, SLC7A5, SLC8A1, SLC8A3, SLC8B1, SLC9A9, SLCO2B1, SLFN12L, SMARCA1, SMARCA2, SMARCD3, SMC1A, SMC2, SMC4, SMG5, SMG9, SMIM10L1, SMIM10L2A, SMIM30, SMIM5, SMTN, SNAPC1, SNRPB, SNRPD1, SNRPG, SNX12, SOCS2, SORBS3, SORT1, SOX12, SOX4, SPA17, SPAG1, SPAG5, SPAG7, SPATA18, SPATA31H1, SPC24, SPC25, SPI1, SPIN3, SPMIP4, SPON1, SPTBN2, SQLE, SQSTM1, SRC, SRGAP2B, SRGAP3, SRPK3, SRPRA, SSH3, ST6GAL1, ST6GALNAC3, ST7, ST8SIA1, STAB1, STAC3, STAG3, STARD5, STAT3, STAT4, STEAP1, STEAP3, STIL, STIP1, STMN1, STMN3, STRC, STT3A, SUCNR1, SULF2, SULT1A1, SULT1B1, SUOX, SURF4, SUSD3, SUSD4, SV2C, SYK, SYNE4, SYT17, SYTL1, SYTL3, TAC1, TAF1A, TAF6L, TAGLN2, TBC1D10C, TBC1D26, TBC1D31, TBC1D8, TBXA2R, TC2N, TCN2, TDRD6, TEDC1, TEDC2, TENM1, TERF2IP, TERT, TESC, TEX30, TFEC, TFPI2, TFRC, TGFB1, TGFBR2, TGM5, THBD, THBS1, THEM4, THG1L, THRA, TIAM2, TICRR, TIFAB, TIGAR, TIMELESS, TIMM10, TIMM17A, TIMP1, TIMP2, TK1, TKTL1, TLCD1, TLR1, TLR8, TM9SF1, TMA7, TMBIM6, TMED1, TMEM108, TMEM150B, TMEM176A, TMEM176B, TMEM178B, TMEM184A, TMEM200A, TMEM201, TMEM204, TMEM208, TMEM225B, TMEM237, TMEM242, TMEM272, TMEM50A, TMEM67, TMEM8B, TMEM97, TMIE, TMPRSS13, TMPRSS3, TMTC1, TNC, TNF, TNFAIP3, TNFRSF10B, TNFRSF12A, TNFRSF13B, TNFRSF18, TNFRSF25, TNFRSF4, TNFRSF8, TNFRSF9, TNFSF15, TNFSF4, TNFSF9, TNK1, TNNT1, TNP1, TNS1, TNS3, TOB1, TOP2A, TOR3A, TOX2, TP53AIP1, TP73, TPP1, TPPP, TPX2, TRAF1, TRAF4, TRAF5, TRAIP, TREM2, TRIAP1, TRIB2, TRIM17, TRIM28, TRIM6, TRIP10, TRIP13, TRMT112, TROAP, TRPV4, TSC22D3, TSPAN11, TSPAN32, TSPAN33, TSPOAP1, TTC39B, TTF2, TTI2, TTK, TTLL3, TUBA1A, TUBA1B, TUBA1C, TUBB, TUBB1, TUBB4B, TUBG1, TWIST1, TXK, TXLNB, TYMS, TYROBP, UBAP2L, UBASH3B, UBB, UBE2A, UBE2C, UBE2M, UBE2QL1, UBE2S, UBE2T, UBR3, UBXN10, UCK2, UHRF1, ULBP1, ULBP2, ULK2, UNC93B1, UQCRQ, USP12, USP31, UTP11, VAMP5, VANGL2, VCAM1, VCP, VDAC1, VDR, VIM, VLDLR, VMAC, VMO1, VNN2, VPS9D1, VSIG2, VSIG4, VSIR, VWA5A, WARS2, WBP11, WDR47, WDR54, WDR62, WDR76, WDR88, WEE1, WNT10B, WSB1, XCL1, XCL2, XIRP1, YBEY, YBX1, YBX3, YIPF6, YRDC, YWHAE, YWHAG, ZBED2, ZBTB10, ZBTB11, ZBTB14, ZBTB21, ZBTB32, ZBTB42, ZBTB46, ZCCHC18, ZDHHC11B, ZFP69, ZFP90, ZMAT1, ZMYND15, ZNF101, ZNF117, ZNF135, ZNF177, ZNF239, ZNF251, ZNF285, ZNF362, ZNF367, ZNF404, ZNF460, ZNF469, ZNF470, ZNF483, ZNF497, ZNF547, ZNF572, ZNF575, ZNF585B, ZNF641, ZNF662, ZNF665, ZNF695, ZNF704, ZNF717, ZNF83, ZNF846, ZNF853, ZNF883, ZNRF1, ZSCAN5A, ZWINT, ZYX
